Paper: PMC7721910
Gene lists read by software from the paper's tables and supplementary files (Rummagene). Names were converted to human gene symbols, whatever the organism studied; row order is not kept.

Column: JEM_20200551.nxml--Unnamed_1
Caption: or more PSMs and present in at least two of the three ENDS samples; **Table 1**  Proteome of human ENDSProteinCORO1AAPODANXA6GLIPR2ITGAMPGAM1GYG1IGHA1ITGB2P4HBPRDX6S100A7SERPINB12PRDX2SERPINB4ACTC1HIST1H2ABCA2RAP1BHSPA5PRTN3HIST2HBFARG1HK3MUCL1
Genes (27): ACTN1, TKT, ACTB, MMP9, HSPA1B, LTA4H, ANXA1, GPI, S100A9, TPI1, PGK1, MPO, ENO1, LCN2, S100A8, GAPDH, PGD, CA1, CAT, ALB, ANXA3, TNF, LTF, LDHA, LCP1, HRNR, GNAI2

Column: JEM_20200551.nxml--PSM_1
Genes (26): COL1A1, PFN1, PPIA, TALDO1, PNP, PKM, BASP1, ALDOA, HSPA8, MSN, HP, CTSG, H4C1, CTSD, JUP, SERPINB1, AZGP1, GSN, ARHGDIB, LDHB, TGM3, PGLYRP1, YWHAZ, MYH9, DEFA1, GSTP1

Column: JEM_20200551.nxml--Unnamed_9
Genes (23): GYG1, H2AC4, ANXA6, ITGAM, PGAM1, S100A7, MUCL1, ITGB2, CORO1A, RAP1B, PRTN3, PRDX2, ACTC1, ARG1, SERPINB4, PRDX6, GLIPR2, APOD, CA2, HSPA5, HK3, SERPINB12, P4HB

Column: JEM_20200551_TableS1.docx-2-Only_in_ENDS
Caption: PSMs and present in at least two of the three ENDS samples; Table 1and **Table S1**  shows ENDS proteome analysis  Click here for additional data file
Genes (21): H4C1, TNF, PKM, SERPINB12, HRNR, GLIPR2, LDHB, H2AC4, PGAM1, SERPINB4, APOD, MUCL1, DEFA1, TGM3, TPI1, COL1A1, PNP, AZGP1, S100A7, GYG1, HSPA1B

Column: JEM_20200551_TableS1.docx-2-Common_with_EV_of_non-treated_PMN
Caption: PSMs and present in at least two of the three ENDS samples; Table 1and **Table S1**  shows ENDS proteome analysis  Click here for additional data file
Genes (55): ARHGDIB, HSPA8, PRDX6, HP, PGLYRP1, CA1, MMP9, PGD, ITGB2, LTA4H, GNAI2, MPO, ITGAM, CA2, LCP1, ACTC1, MSN, PRDX2, P4HB, ARG1, CTSG, GSN, LCN2, ALDOA, ANXA3, JUP, HSPA5, MYH9, BASP1, HK3, LDHA, PRTN3, SERPINB1, S100A9, S100A8, GAPDH, RAP1B, LTF, ENO1, GSTP1, ALB, YWHAZ, ACTB, ACTN1, PGK1, GPI, CAT, ANXA6, TALDO1, TKT, CTSD, ANXA1, CORO1A, PFN1, PPIA

Column: JEM_20200551_TableS1.docx-2-Common_with_EV_of_S_aureus_treated_PMN
Caption: PSMs and present in at least two of the three ENDS samples; Table 1and **Table S1**  shows ENDS proteome analysis  Click here for additional data file
Genes (47): ARHGDIB, HSPA8, CAT, TKT, MSN, BASP1, GSTP1, ANXA3, MMP9, S100A8, LCN2, GNAI2, ALB, P4HB, LDHA, ITGB2, PRTN3, PPIA, MPO, HK3, ANXA1, RAP1B, YWHAZ, PFN1, S100A9, LTF, ANXA6, TALDO1, CORO1A, CTSG, GSN, LCP1, SERPINB1, HSPA5, HP, PGK1, ALDOA, CTSD, ENO1, GPI, PGLYRP1, ACTN1, ACTC1, GAPDH, ACTB, MYH9, ITGAM

Column: JEM_20200551_TableS1.docx-2-Common_with_EV_of_PMA_treated_PMN
Caption: PSMs and present in at least two of the three ENDS samples; Table 1and **Table S1**  shows ENDS proteome analysis  Click here for additional data file
Genes (52): P4HB, LCP1, S100A9, CTSD, CTSG, LCN2, ACTN1, PGK1, HP, LDHA, ALDOA, RAP1B, GPI, ACTB, ANXA3, TALDO1, ARHGDIB, HSPA5, LTF, PRDX2, ITGB2, ENO1, BASP1, ACTC1, CORO1A, PGLYRP1, CAT, PFN1, JUP, YWHAZ, LTA4H, PRTN3, ANXA6, CA2, ANXA1, ALB, HK3, MPO, TKT, GSTP1, HSPA8, MMP9, PPIA, GNAI2, PGD, GSN, SERPINB1, MYH9, ITGAM, MSN, S100A8, GAPDH

Column: JEM_20200551_TableS1.docx-3-Only_in_ENDS
Caption: PSMs and present in at least two of the three ENDS samples; Table 1and **Table S1**  shows ENDS proteome analysis  Click here for additional data file
Genes (38): CTSD, JUP, PGLYRP1, PRDX6, HK3, MMP9, TNF, CA1, COL1A1, PRDX2, H2AC4, GSTP1, ARG1, ACTB, MUCL1, APOD, AZGP1, SERPINB4, ITGB2, HRNR, TGM3, TALDO1, S100A7, CA2, LTA4H, GPI, ALB, SERPINB12, TKT, LCN2, DEFA1, ACTC1, GLIPR2, PNP, RAP1B, HP, GNAI2, P4HB

Column: JEM_20200551_TableS1.docx-3-Common_with_NET_of_non-treated_PMN
Caption: PSMs and present in at least two of the three ENDS samples; Table 1and **Table S1**  shows ENDS proteome analysis  Click here for additional data file
Genes (33): PFN1, GSN, ACTN1, PPIA, LTF, S100A8, H4C1, ANXA6, ENO1, LDHA, HSPA8, ANXA1, PGD, ALDOA, PKM, GYG1, GAPDH, S100A9, TPI1, CTSG, CORO1A, YWHAZ, MSN, MYH9, ITGAM, MPO, ARHGDIB, PGK1, ANXA3, HSPA5, LDHB, CAT, PGAM1

Column: JEM_20200551_TableS1.docx-3-Common_with_NET_of_LPS_treated_PMN
Caption: PSMs and present in at least two of the three ENDS samples; Table 1and **Table S1**  shows ENDS proteome analysis  Click here for additional data file
Genes (27): HSPA5, ANXA3, MYH9, ACTN1, ITGAM, S100A9, GSN, S100A8, ARHGDIB, H4C1, ENO1, CORO1A, MPO, BASP1, HSPA1B, ALDOA, LTF, GYG1, CAT, GAPDH, PGD, PFN1, PRTN3, ANXA1, LDHA, SERPINB1, CTSG

Column: JEM_20200551_TableS1.docx-3-Common_with_NET_of_PMA_treated_PMN
Caption: PSMs and present in at least two of the three ENDS samples; Table 1and **Table S1**  shows ENDS proteome analysis  Click here for additional data file
Genes (36): ARHGDIB, S100A8, LDHA, SERPINB1, ANXA1, ACTN1, ITGAM, MPO, PFN1, PGK1, MYH9, HSPA1B, PKM, LDHB, GSN, PGAM1, LTF, ALDOA, S100A9, CORO1A, HSPA5, CTSG, PGD, YWHAZ, GYG1, H4C1, CAT, PRTN3, ANXA3, LCP1, ENO1, GAPDH, PPIA, TPI1, HSPA8, ANXA6

Column: JEM_20200551_TableS1.docx-4-Only_in_ENDS
Caption: PSMs and present in at least two of the three ENDS samples; Table 1and **Table S1**  shows ENDS proteome analysis  Click here for additional data file
Genes (63): PRDX2, TPI1, HK3, APOD, PGK1, LCN2, ITGAM, LTA4H, ALDOA, HSPA1B, LCP1, P4HB, H4C1, HSPA5, GAPDH, TNF, CTSD, ACTC1, GYG1, RAP1B, CORO1A, ENO1, LDHA, CA1, GLIPR2, MUCL1, GPI, BASP1, PKM, ITGB2, MSN, S100A8, TKT, PGAM1, GSTP1, ACTB, ANXA6, ARHGDIB, CA2, AZGP1, YWHAZ, GNAI2, PGD, HSPA8, COL1A1, MYH9, ACTN1, ALB, PPIA, TGM3, PFN1, CAT, LDHB, ANXA3, PNP, ANXA1, SERPINB4, S100A9, GSN, H2AC4, SERPINB1, SERPINB12, TALDO1

Column: JEM_20200551_TableS1.docx-4-Common_with_primary_granules
Caption: PSMs and present in at least two of the three ENDS samples; Table 1and **Table S1**  shows ENDS proteome analysis  Click here for additional data file
Genes (8): ARG1, S100A7, PRDX6, CTSG, MPO, PRTN3, HRNR, DEFA1

Column: JEM_20200551_TableS1.docx-5-Only_in_ENDS
Caption: PSMs and present in at least two of the three ENDS samples; Table 1and **Table S1**  shows ENDS proteome analysis  Click here for additional data file
Genes (46): APOD, S100A7, GLIPR2, ACTN1, SERPINB1, HP, HSPA1B, RAP1B, P4HB, ANXA6, PRDX2, CORO1A, ACTB, H4C1, PRTN3, AZGP1, BASP1, TKT, YWHAZ, LDHA, JUP, CA2, LCN2, SERPINB12, CA1, ALB, PGLYRP1, ACTC1, TNF, ITGAM, PRDX6, GNAI2, MUCL1, SERPINB4, MPO, DEFA1, HRNR, COL1A1, MMP9, LTF, H2AC4, CTSG, ARG1, HSPA5, TPI1, MSN

Column: JEM_20200551_TableS1.docx-5-Common_with_ficolin-1-rich_granules
Caption: PSMs and present in at least two of the three ENDS samples; Table 1and **Table S1**  shows ENDS proteome analysis  Click here for additional data file
Genes (18): ARHGDIB, PKM, PFN1, HSPA8, PNP, ITGB2, GSN, LTA4H, PGAM1, PPIA, GYG1, ALDOA, CTSD, HK3, GSTP1, CAT, TGM3, GPI

Column: JEM_20200551_TableS1.docx-5-Common_with_secretory_vesicles
Caption: PSMs and present in at least two of the three ENDS samples; Table 1and **Table S1**  shows ENDS proteome analysis  Click here for additional data file
Genes (13): PGK1, MYH9, S100A8, PKM, TALDO1, ANXA1, S100A9, ANXA3, ENO1, PGD, GAPDH, LCP1, LDHB

Column: JEM_20200551_TableS1.docx-6-Only_in_ENDS
Caption: PSMs and present in at least two of the three ENDS samples; Table 1and **Table S1**  shows ENDS proteome analysis  Click here for additional data file
Genes (66): AZGP1, S100A9, CAT, LCN2, ANXA3, PGAM1, TPI1, LTF, ITGAM, DEFA1, PGLYRP1, COL1A1, TNF, SERPINB4, S100A7, APOD, JUP, LDHB, PFN1, MUCL1, HRNR, HSPA8, LCP1, SERPINB1, GSN, PRDX2, GAPDH, GPI, HK3, TALDO1, ALDOA, ARG1, PGK1, SERPINB12, MPO, MMP9, PPIA, H2AC4, CTSG, MYH9, ITGB2, ACTC1, ALB, H4C1, TKT, ENO1, ANXA1, GSTP1, PRDX6, LTA4H, LDHA, CA2, CTSD, PNP, PRTN3, PGD, PKM, ARHGDIB, S100A8, GLIPR2, TGM3, CA1, ACTB, HP, GYG1, HSPA1B

Column: JEM_20200551_TableS1.docx-6-Common_with_neutrophil_plasma_membrane
Caption: PSMs and present in at least two of the three ENDS samples; Table 1and **Table S1**  shows ENDS proteome analysis  Click here for additional data file
Genes (10): GNAI2, MSN, CORO1A, HSPA5, ANXA6, RAP1B, BASP1, P4HB, ACTN1, YWHAZ
